Gene lists read by software from the paper's tables and supplementary files (Rummagene). Names were converted to human gene symbols, whatever the organism studied; row order is not kept.

Genes (13): CCR4, CNOT1, CNOT2, CNOT3, CNOT4, CNOT9, DCP2, LSM3, LSM7, LSM8, POLR2D, POLR2G, XRN1
Column: pgen.1007563.s008.docx-0-Unnamed_0
Caption: cytoplasm-specific component Lsm1, whereas the nucleus-specific Lsm8 is absent from our data (Table 2; **S1 Table**)  Interaction of other proteins related to mRNA decay with STL1 and GPD1 mRNAs, data from MS experiments.(DOCX)  Click here for additional data file

Genes (5): COL2A1, GPD1, PWP1, TBL3, TRAF3IP2
Column: pgen.1007563.s016.xlsx-Figure_3-Fig_3B_P_FM_the_ratio_between_polysomal_RNA_and_sub-polysomal_RNA_free_plus_monosomal_RNA
Caption: Data for Figs 2–4.(XLSX)  Click here for additional data file

Paper: PMC6085073
